Paper: PMC11210422 (part 1 of 2)
Source: Rummagene, which extracts columns of genes from supplementary tables. Genes are given as human symbols even where the study used another organism, and not in the table's order.

Column: TEMI_A_2366406_SM4726.docx-0-1_dpi
Genes (38): KLRK1, H2AC25, GLB1L2, SH2D4B, LCN2, GALNT13, MYOT, MYL11, TGM3, CA6, SLC30A2, CXCL10, KDM5D, HTR1E, CXCR4, SPAG16, AOAH, KRT12, MMP8, TNFAIP6, CLDN1, CXCL8, UFSP1, ICOS, CXCL11, HAL, ZFY, RETN, SLC25A34, CHI3L2, MS4A8, KLRD1, EIF1AY, S100A8, NEB, S100A12, LRRIQ3, PADI4

Column: TEMI_A_2366406_SM4726.docx-0-3_dpi
Genes (31): KLRB1, PSMA2, IFNB1, KERA, SAMD9, S100A12, APOH, CHI3L2, CXCL10, CTSL, DNTT, RSAD2, FAHD1, CXCL8, TRIM69, SPDYA, KCNH7, BMP10, NYAP2, CCDC33, IFIT1, CTLA4, CXCL9, GMPR2, ZFYVE16, SLN, VSNL1, ZNF385B, CXCR4, NOL8, CXCL11

Column: TEMI_A_2366406_SM4726.docx-3-Hub_genes
Genes (10): PSMA4, CCT5, UBA52, RPS3, PSMA3, UBD, BBS10, NDUFA1, PSMA8, PSMA7

Column: TEMI_A_2366406_SM4725.xls-Sheet_1-Unnamed_9
Genes (282): UROC1, MMP28, PRSS54, CPEB1, TRARG1, TFR2, MGAT4C, NKAIN4, GIMAP2, CELF4, CPXM1, GABRB2, CFAP206, ADGRG2, PTRH2, BARX1, ADIPOQ, PDE6A, EREG, COL1A1, PRSS53, ZYG11A, TMPRSS7, EBF3, CFAP263, CNKSR2, PPP4R4, PTPRT, PENK, MDGA2, MS4A5, BEAN1, UNC80, WDR6, ELAVL2, CCL26, MARVELD2, PNCK, RELL2, ANKRD66, LRRC9, ALDH1A2, TM4SF4, DRAXIN, KRT25, ELAPOR1, FAM124B, CRABP2, MSTN, CHI3L2, GRID2, LVRN, EYA4, ART1, SLC2A9, GATA5, CCDC178, SLC38A8, KRT85, SPHKAP, ISX, MPP4, CIMAP2, DPT, SCD, LRRC55, KCND1, CCDC141, SLC7A10, TRMT9B, LRRC4B, POSTN, LIX1, AK5, GLB1L2, DPP10, KIF21A, ZNF286A, CPZ, GPR156, SLCO4A1, MLXIPL, CEACAM19, SLC2A5, WNT16, FMOD, CDH6, LHFPL1, CIDEC, ADAMTSL2, IGSF10, CLEC5A, RXFP2, EIF1AY, ILDR2, PRTG, CP, PON3, LRRC17, NYX, MPZL2, ODAD2, EFEMP1, CACNA1A, BMP7, TAFA4, KDM5D, FN1, SERPINB11, CPA4, FTCD, PLIN4, IFNG, OR51G2, MFAP5, EBF2, CCL5, DNAH7, HHATL, RSPO3, IL13, ANGPT1, KRT12, GHRH, ACOD1, SLIT1, GBX1, SGK2, CAPN12, PLIN1, STRC, MMP12, CYP21A2, RGS13, CA3, NPTXR, SLC2A4, LYPD1, RBP4, SMTNL2, GNLY, AR, SFRP4, IDO1, TRIM40, ITGA11, FRAS1, SLC29A4, PLP1, SCN3A, LRP1B, CRTAC1, FABP4, GXYLT2, DGKB, KCNH7, TPD52L1, THRSP, VNN1, ISL2, MYOD1, VWA3A, CLDN1, ST8SIA2, MAPK15, CCN3, PADI4, TEX26, CNR1, ADAMTS16, ITGBL1, EPHA3, COL6A6, NOVA2, TAFA2, TMEM255A, IGF1, COL14A1, SMCO3, LRFN5, MEIOC, KCNK2, TPPP3, HDC, GALNT14, CDH18, MAP7D2, CSMD1, TF, TCN1, COL9A3, GPM6A, GABRD, RETN, HAS2, CXCL10, ARTN, AQP9, GPC5, MACROH2A2, PAK3, EBF4, DKK2, KCNT2, NKAIN2, SERPINB2, LPL, UBA7, TGM1, IL21, DIRAS2, FOS, SFRP2, STC2, TRPA1, PTCHD1, TENT5B, VIT, ISL1, TREM2, HAL, CD163, RALYL, CA10, CNTN3, ACTRT3, SLC4A3, SERPINE3, NMUR2, CYP4B1, DDC, RSPH1, CRB1, PKHD1L1, FNDC1, GYS2, CLDN6, MEDAG, LTF, DDX25, NEFH, ASXL3, OLR1, PCYT1B, KIF5C, PTPRD, MS4A8, MAMDC2, TNNI3K, LUM, CHST9, SPATA18, VIPR2, LRATD2, MLPH, CHIA, PRND, TMEM45A, TMPRSS11E, ACTA1, ZFY, CES1, CDH9, CMKLR2, PTGIS, CD209, MPO, KLHL31, OGN, UPP1, FOSB, CCDC152, SEMA3C, FMO1, KCNC1, FBLN1, PTCHD4, MMP8, ITIH5, ANKFN1, RAB3B, CCBE1

Column: TEMI_A_2366406_SM4725.xls-Sheet_4-Unnamed_9
Genes (162): TM4SF20, TFEC, NTMT2, CPSF6, TRIM17, A3GALT2, TRIM63, LHFPL4, KCNB2, PLEKHD1, VTN, ASPG, IFNG, NMB, TDRD6, TLX2, PROK2, CDH10, CCDC152, TUBE1, ELF3, CENPQ, PCDH8, GABRG1, FABP2, VSIG2, SMIM18, EPHA3, CRYBA4, GLDN, OLR1, CD207, CXCL11, CHRNB3, DNAH5, ELMOD2, GIMD1, CABP5, AIMP2, MMP16, ADTRP, KASH5, C1QTNF3, MOB4, SLC25A34, SLC30A2, GRIA4, IL5, H2BC5, EIF5A2, EYA4, MOG, TSTD1, AQP4, TMEM254, HTR1E, CDHR5, FAM89B, FRS3, CREG1, SYCP2, TPD52L3, ARMH4, CFAP141, SLC6A2, TLL2, TRIB3, FAM227B, KIRREL2, DKK3, SMPX, LY6D, RAB27B, SLC35F1, UBE2QL1, KCNA2, SPDYA, LGALS3, SPAG16, MRPL43, TRIQK, GABRD, EFCAB13, TMEM45A, CXorf58, SCN7A, ANK1, GPR82, TCN1, KBTBD3, HTR1B, TBATA, CRYBB1, CLEC7A, FAM187B, NR1H4, BCL7B, MNS1, CERKL, DCSTAMP, SLC9A4, MAG, GCM1, GPNMB, PKHD1L1, ROBO3, ADAM7, FNDC7, OR2B6, CNGA3, TERB2, CFAP92, GMFB, LEP, PRR11, CCDC112, CABP4, ATP6V0D2, CSMD3, LSM3, G6PC1, C6, RRH, RNF141, TENT5B, SMPDL3A, ERMAP, SH3GL3, BEST1, ABCA7, F11, ERC2, KLRB1, KCNA7, CXCL8, GLYATL2, EFHB, CDH22, C17orf67, H2AC12, CLDN1, DRP2, CLEC2B, METTL25, TEX26, ZSCAN10, TTC16, GOLT1B, CTCFL, DNAAF11, MMP1, KCNQ3, BOLL, GALNT13, MCTS1, ZNF300, HORMAD1, TNP2, NEK10, MGAT4D, ANKAR, MT1X

Column: TEMI_A_2366406_SM4725.xls-Sheet_6-Unnamed_9
Genes (1056): RAD51AP2, SPRY3, HNMT, OR6X1, IKZF2, PDE6B, TMPRSS7, STMN4, SLC4A10, MMEL1, HTR1F, PPIP5K2, CDH17, PRPH, GABRB3, KLHL24, LRRC52, TTBK1, SRCIN1, SLC17A7, IL31RA, PON3, TFAP2A, CXCL9, CHURC1, GP5, LCN6, KANSL1L, ABCC9, CHM, KLK9, NPC1L1, NGF, C8G, RGS7, DMRTA2, EFCAB3, DHX40, NLRP8, DLK1, SRMS, NEDD4, GRK1, DSC1, KLHL33, KCNH4, COLEC11, FAM111B, SCN10A, CNGB3, DRGX, DISP3, LRP1B, ADGRG7, HOXA9, OTOP1, PPP1R1B, VWA5B1, MRPL50, DNAJC13, NKX2-6, ADCY1, SH2D5, SCN5A, BRDT, TMCO5A, SKOR2, OPALIN, PCSK9, TGM3, DMGDH, TRIM69, NEFL, PSMA2, ARL5B, ST6GALNAC5, ALPK3, NXPH4, CPNE5, MSI1, HS6ST2, PHACTR3, MT-CO1, RBFOX1, FBN3, MOB1A, KLHL31, MSX1, SLC30A7, GAL, TSPEAR, GALNT8, TGM6, SPTBN4, LHX3, DBH, BSPH1, MLH3, FSHB, C17orf78, GFAP, MLNR, KLF1, ANK1, DLGAP1, CHGA, TNR, CRYAA, GABRA3, ADAM18, ANKRD22, KLHL1, COX7C, GLRB, KCP, OPRM1, CALB2, MYOM3, ENTREP2, SMCHD1, HOXD3, NGFR, RGR, ATCAY, P2RY4, MIP, REEP3, SPINK14, ELOVL3, STK32C, MAPK6, DCC, PIP5KL1, GPR37L1, TMEM179, ACSM5, USH1G, TPO, S100A8, NOBOX, MGAT5B, PON2, CTSV, POU4F1, FGF20, CREG2, CRX, TECRL, SPTSSB, SLC18A3, CNOT7, ZNF189, LRFN1, OTX2, COX6A1, GPA33, SLC22A6, KCNJ9, BTN1A1, IFI44L, ABHD5, GIPR, SREBF1, MROH2A, IFITM10, DAO, ZNF883, FMO2, SLC22A11, BMAL1, PIWIL1, PLSCR4, STAT1, HCN4, MAK, LMX1B, SNPH, SLC26A7, F2RL2, UPK1B, KCNJ11, CAPZA3, KLK6, DYNLRB2, MOSPD2, KIF5C, TMEM270, PSMA3, KRT79, HSPE1, NTSR2, PAX7, THBS4, SLC35F3, TRIM6, NPHS1, ANKRD31, DPYSL4, LRRC74A, MRO, LRRC14B, ISL1, ELAPOR2, CGA, TMEM128, POT1, BDKRB2, FGF19, SLC1A6, LBX2, MMGT1, DSG1, POPDC1, SEBOX, LCN15, AGMO, CPNE4, ZAR1, ABCG8, SAR1A, TREX1, TTC21B, NF1, EPHA8, SYCP2L, FOXO6, CCDC184, KLK12, HRH3, NRXN3, SLITRK1, ASZ1, CDX2, KSR2, MEP1B, KIF1A, GADL1, PSMA1, CLSTN3, OTP, SLC22A12, CYP4F22, ATP1A2, SLIT1, COA4, BPIFB4, CHMP5, GBA3, PLSCR1, CPA6, ENAM, SHOX2, CACNA2D2, TDRD9, TFR2, ABHD15, ONECUT1, CBLN1, GPR61, SMIM14, C11orf87, ASIC4, TDRD5, HRG, CNTNAP5, BLTP1, ELAVL2, CLDN14, LRRC26, KCNH5, TNNT3, CYP46A1, KCNF1, CHRNA1, ALX4, ADGRB1, CERS3, CCDC177, CACNA1B, RIMS4, NOP10, WNT10A, SSTR3, MT-ND3, ERC2, CLTC, VAT1L, EBF3, GNG4, STMN2, TRIM46, VWDE, TLR1, G6PC1, TM4SF4, TMEM35A, OTOG, PRLHR, PITX3, PAX1, IL1R1, TMC3, LHX8, MYH15, CEL, GALNT13, SLCO1C1, IQSEC3, KCNG1, ART3, TMEM126A, TRPM8, DDX3X, SYCP1, ERH, TNFSF13B, MT-ND4, LYPD6B, RSPH6A, KLK15, RTP1, ACHE, NRN1, TRIM67, CFI, MUC15, TNNI1, CAMK2B, MYBPH, KLKB1, PHC3, H2AC12, GAL3ST3, ASB4, ABCB5, ASB14, JAKMIP2, HAPLN1, HOXC9, CD274, CACNG8, NPFFR1, FIBCD1, PRR35, CRYZ, KREMEN2, BRSK2, ABCC8, TMEM132E, IDO1, SYT7, MYOD1, SULT1E1, GBP1, CHST8, TRPA1, KIRREL2, CDH15, ATP2A1, LHX9, RLF, MT-ND5, FGF6, SULT2A1, NGEF, MAST1, HSF2, DPP6, GABRA2, PNCK, SMPX, CDHR2, RBX1, SSTR1, GUCY2D, ABCB11, FOXG1, HR, KRT31, PROKR1, SP9, SLC15A5, CBY2, C3orf52, LRRC7, MARCHF7, KRT1, GFPT2, KLHL28, NEXMIF, PNLDC1, ZNF804B, BRINP1, GRM4, CCDC178, DNMT3L, CAMK2A, USH1C, ACTN2, SCN9A, SIX3, SYT2, SLC5A12, IL1RAP, ZDBF2, KCNT2, MYO7B, XKR4, CTNNA2, RETN, PARP14, ZDHHC17, MORC3, TMPRSS11F, SLC45A1, SLC6A17, SLC17A1, HOXC6, TMEM33, MC1R, LPO, KRT12, SCAMP1, KCNJ6, SARDH, SAPCD2, ZPLD1, OR11H7, LAMB4, ZMAT4, CACNG7, BAIAP2L2, CYP1A1, NME8, RIMBP2, ZSWIM9, CPNE6, AQP4, SLC38A3, FAM170A, TAF7L, TMPRSS11B, ANKRD34C, PCSK2, PAX6, BARX1, GRIN1, KCNQ2, COL22A1, SEMA5B, PTH2R, SIM1, NFASC, FAM131B, SLC6A1, TMEM114, SLC36A2, RAB9B, TRIQK, NRG2, CLVS2, CTNND2, RBFOX3, TFEC, ASB18, LDHB, DRD4, CNTNAP4, PIK3C2A, HS3ST5, ISG20, VCPKMT, TTC8, NKIRAS1, SOD2, BCAN, LRRC4B, HSPH1, CX3CL1, S100A12, KCNIP3, CALM2, FAM135A, HCRTR2, MINAR1, LCN10, GPR101, RBM46, SNRPE, HHLA2, HABP2, NEUROD1, DLX3, HOXD1, PPP2R2C, CDKN2A, DIRAS3, MAN2B2, VSX1, KYNU, ENTHD1, SERINC1, ALOXE3, SPRED3, LMTK3, RAG2, CPT1A, PFKFB1, UNC79, ACTN3, ZYG11B, LTF, TOMM7, MLIP, LRAT, ERP44, CCR10, CLEC2L, PAEP, PRKACB, SLC24A2, SNCB, ETV4, SELENOI, HERC6, SLC30A1, PIWIL3, SKOR1, OGT, ZFYVE16, PCDH8, TMEM255B, CAPZA1, SERPINB7, DTX3L, KCNS2, APOBEC1, ABRAXAS1, EPHX4, DBX2, MAEL, UBQLN3, HOXB8, GABRA4, CXCL10, TMEM63C, PPA1, CCDC159, TEX11, UNC80, FAM135B, MYO15B, KCNN1, CASKIN1, TRPM1, PPARGC1A, NOX5, LEP, DSCAM, KRT72, SLC5A3, PLPP4, HILPDA, ADH4, PSMA5, KCNJ4, ECEL1, SLC6A3, HES3, MARCHF4, PCBP3, PRELID3A, CNTN6, NSG2, TLX1, IL33, KCNH1, CYP4F3, MUC2, STT3B, DLX6, SMYD1, ZNF280B, DPYSL5, ELAVL3, C18orf63, SALL1, BRINP3, STXBP5L, GAD1, AGBL1, SLC5A7, CDSN, APOB, UPK3A, SYT12, SLC39A4, IVNS1ABP, KCNJ10, IFIT1, KRT36, SCN11A, BEGAIN, PCK1, MMP8, SULT1C2, AIRE, CNTN2, SNAP91, FOXI1, GPR150, SLC28A1, ADAD1, MGAT4D, SLITRK3, XIRP2, FTCD, CDH9, NPPC, NKX2-5, UBLCP1, MEIG1, TSGA10IP, GC, TG, CASR, NYAP1, DEFB127, COX16, GRIA4, ABCC12, SYT10, CCNT2, LRRK2, SELENOV, PRODH2, MEI1, ANKRD34A, BARHL2, TCTN1, MT-ND6, ADCYAP1, MT-ND1, CHRNA6, SLC2A7, KRAS, OPN5, SELL, NKAIN2, OR4K17, LSG1, VSTM2A, IL20RA, GALNT16, HOXD4, CABP2, TSPAN6, SPTA1, HTR1E, CALHM6, SLC39A12, TUBB3, RICTOR, SLC17A4, RPL35A, C7, NAALADL2, IFIH1, MT-ATP8, DNAJA1, GHRHR, GLIPR1L2, ADGRD2, SLC6A7, PNLIPRP2, SLC35F1, MBNL1, NKAIN4, SLC9A4, PTPRH, PLCH2, SCN4A, SNX10, HHIPL2, GRIN2C, CCDC42, PRKD3, KLHL30, INHA, SLC22A8, TH, MYT1L, SAXO5, LHFPL7, NR5A1, ANKRD40CL, NDUFB8, STYXL2, PPIL3, GRM1, CASP3, DDX60, DLL3, SLC26A3, GRM6, DNAH12, DNAH14, IMPG1, RBP3, ASPNAT, PRSS16, ATP8B4, HCN1, DNAH17, NCAN, ROBO3, SYNPO2L, C1QL2, ATP7A, COX7A2, KCNT1, CLCN4, NT5C1A, EPHA10, RD3, CACNA1A, KLRK1, TGM1, PRSS21, DORIP1, ZNF541, FABP2, ARHGAP15, RPH3A, RXFP2, RERGL, MUSK, IP6K3, AP1G2, MLC1, DGKB, CTH, BMP10, EYA1, ST18, EDN2, CLEC5A, SLC9C1, GDA, NPL, CDK5R1, NEU4, SAMD9, PAQR5, HOXA10, GPC2, TIMM23B, IFI44, MALRD1, SLC6A18, CRYBA2, TEKTL1, F13A1, HELZ2, JKAMP, PADI4, PARP9, IRS4, LHCGR, TBPL2, SPTBN5, COLQ, CELF4, LYLDT1, CTDSPL2, CRB1, KCND3, ACKR4, USP34, SPO11, DIPK1C, SLC17A8, FGL1, EIF3E, GPR149, DLGAP2, HAPLN4, NDST4, SBNO1, SLC7A13, DCDC2C, EEF1A2, BOLL, PABPC5, PRDM13, SPP2, OPTC, TRDN, COL28A1, ARHGAP5, OSTC, TAPBPL, INHBA, CHIT1, TMCC2, EIF3M, SHISA3, IFIT2, PAX3, CD180, SSUH2, NEUROD2, NES, TFAP2B, ZIC2, KLHL14, LRRTM4, GLIS1, LPCAT2, SLC19A3, SPATA3, MGST1, TRPC7, SLC25A5, CHRNA4, CCDC196, DRC11L, VWCE, ZNFX1, SPPL2C, GCSAML, BCL2L14, STUM, RAB3C, SLC28A2, MYCT1, SOD3, SULT6B1, KY, FEZF1, FCRLB, FPGT, ZAN, CWH43, GJD2, GRID2IP, GREB1, OR5AP2, BAAT, SYNGR3, IL22, P4HA1, FNDC11, SLC17A6, KCNC1, GSC, NXT2, HAO1, MYADML2, SLC26A5, MYT1, UIMC1, CHORDC1, HOXC8, HERC5, ETNPPL, CATSPERE, NETO1, PATE2, GDAP1L1, ADAD2, SV2B, ADAM2, GPX5, KLRB1, MYPN, MYO3B, IFIT5, PIWIL2, PROM2, RPS6KA3, LYRM1, CCDC197, A1CF, PCDHA13, MGST3, PPWD1, PROC, KRT71, CEACAM16, ZIC4, FBXO47, SPATC1L, INSL6, FSTL5, DLGAP3, ANKUB1, DPY19L2, FOXI2, GFY, IL18RAP, AMER3, SAMHD1, GLT1D1, NOL4, NTN3, DGKK, C8B, SNAI3, COLEC10, GFRA2, PROP1, SI, ADTRP, PABPN1L, SLC9A2, CHRNB3, KCNA4, HTR3A, HMX2, CALY, ST8SIA3, CRMP1, PHF24, TBR1, PRDM14, GRIN2D, DACT2, ZIC5, PTPN5, GRIA2, GALNT14, SCRN1, NEB, POU4F2, HOXA7, CDH22, IGFBPL1, MAP3K2, SLC2A2, TRPM7, TWF1, RPS17, FUNDC1, LAMP5, F13B, DPPA2, OXTR, EMX2, FADS6, MAGT1, DIRAS2, PRMT8, C1orf94, CRNN, CATSPER1, DOCK11, DYNLT3, LCN8, ATP6AP2, RC3H2, DRD2, FGF16, PCDHB1, ADAM22, LGR6, TAFA5, PLA2G4D, CBLN4, SLC9A3, DQX1, EBF4, INHBC, ECT2L, SH2D1A, OTOF, GNGT1, MROH7, GAP43, UBR1, SGK2, DAB1, ADGRB2, ATP2B3, VGLL2, WDR46, DDX4, FAR2, PRDX6, GABRR1, KLK10, VAMP7, FEZF2, SLC6A11, TRIM58, FABP7, PITX2, PVALB, TBL1XR1, CX3CR1, PTP4A1, AFP, CFAP54, MEOX1, MYLK2, EPS8L3, ASTN1, KRT3, ZNF594, ELMOD1, RAX, GZMA, ABCA12, IRX6, FOXC2, SPEM2, ADAM11, C5orf47, NTSR1, TNN, CHD5, SLC6A5, SOX30, RPL3L, VPS13C, RBM39, EN2, RTL9, SLC4A1, PTH2, CAPN14, IDNK, APCDD1L, REG4, SAXO1, PLCZ1, RNF112, GCG, GALNT9, RORB, L1CAM, CRHR1, LRRC38, KLHL34, CEND1, ENTPD2, GABRD, HOXD10, GFRAL, TSPAN13, LHX5, CRTAC1, LEMD1, SLC6A19, ZNF536, ARC

Column: TEMI_A_2366406_SM4725.xls-Sheet_7-Unnamed_8
Genes (76): CELSR2, SYT14, ETNPPL, IDO1, WNT11, PIGR, PKLR, MYCN, S100A12, FASN, SIDT1, PADI4, STEAP4, KCNQ3, ISYNA1, RAPGEFL1, CHIT1, UNC5D, LPIN1, ACTG2, PCP4L1, ZPR1, GDPD2, CHKA, ABCC11, GIPC2, SULT1C2, ITGB3, TGM3, OBSCN, HSP90AA1, MMP11, NNMT, F13A1, SLC13A5, SERPINA6, TNXB, MISP, FETUB, MACROD1, HRG, TTC7B, RNF125, PLP1, HSPH1, FNDC1, MMP8, COL15A1, NQO1, TSKU, S100A8, KCNJ15, SULT1B1, KBTBD11, TKFC, AHSG, MMRN1, TNFRSF9, ITIH4, WDR86, DNAJC12, S100A9, RAB27B, SOD2, EPHX1, DIO1, AK8, SLC1A2, ATP6V0D2, CHI3L2, LCN2, PRTG, ULK1, ABCC3, SH2D4B, SLC38A1

Column: TEMI_A_2366406_SM4725.xls-Sheet_8-Unnamed_8
Genes (625): CYP2W1, FRAT1, CCDC57, S100A8, TNFRSF17, GGT6, SAR1A, BICRA, GPM6A, ARHGEF37, CAMK1D, CACNG7, SCAF1, LMTK3, ELAPOR1, GPR174, SIPA1L3, TASL, CACNA1B, MYPOP, CHL1, TMEM60, SOX18, EGR1, ZFHX2, HAP1, SLC38A10, SPATC1L, PROM2, NFIX, FAS, BCL3, MROH7, ST8SIA4, MRPL43, ADAM11, RAI2, PPP1R1B, C6orf132, TNC, PEG3, ZC3H3, PKP1, UVSSA, TRAT1, MATCAP1, KPNA5, NR4A1, CPLX1, ZNF865, VSIG4, ZFPM1, TMEM59L, TRIM66, ZNF536, MSH4, IFIT2, CCDC40, JPH4, ATG2A, BCAM, FPGT, TNNT1, CHAD, TMEM126A, KIF1A, GRK1, PCSK9, DMXL2, SREBF1, SAPCD2, GBE1, SLC6A12, CDC42EP1, LRRC26, SERPINI1, JAG2, FAM193A, ASPG, MZB1, ABCA3, GABBR1, C5orf63, TTLL10, ACVR1C, GFAP, PLEC, CXCL9, L1CAM, B4GALNT4, GZMA, VSIG10L, SOX8, SETD1A, CASKIN1, FGB, SYT12, KDM6B, TP63, SPACA9, PLA2G2D, ARHGAP39, WHRN, CCR10, POSTN, SLC24A5, LCN15, PLEKHG5, IRX6, LMBRD1, LRRC73, DEGS2, PXT1, ITGA4, AMZ1, SLAMF6, CYB5R4, ACTG2, DLK1, C7, NDUFB1, GPER1, GSE1, MYH6, TACSTD2, EHBP1L1, JAKMIP3, LTBP3, COL27A1, ARL5B, PSMA1, SPTA1, CEACAM16, COL5A1, PLXNB3, NUMA1, CD96, ACADM, NELL1, VSIG8, CFI, CCDC120, GHSR, SHISA7, TGM3, NAA20, PALS2, GPR20, CRTC2, SRRM3, NAV1, PCSK1N, IZUMO1, PDCD1LG2, FAM111B, PRR35, DLK2, AEBP1, PEX5L, TFAP4, TTC24, ATN1, IFIH1, SYNDIG1, LRRN3, CCDC102A, ASNSD1, CFAP418, CENPK, EXOC3L2, HPGD, MANEA, ABCB8, FAM111A, PTGFR, RAMP3, SPACA6, CACNA1C, NTF4, FUNDC1, SLC35G1, TPPP, TLR8, CLCA2, BCL2L14, CSMD3, CILP2, CD84, TRARG1, IL22RA1, CLDN22, OXTR, MYBL2, CCR1, CACNA1E, NMUR1, PTPRC, TRPM5, IGSF9, QRICH2, HERC5, GCGR, SNAPC4, PLCH2, DRC3, FRS3, IFIT5, ATP10B, DAPP1, TCOF1, NR1D1, TCF15, WNT11, RHOV, PFKFB3, MSX2, PCYOX1L, GPR22, PPARGC1B, TOM1L2, ADGRG7, AHRR, ATP1A3, IL13RA2, SORCS2, PALM, ABHD5, FANCA, SSBP2, GPR82, TUBE1, CDH8, TNS2, ZSWIM9, CLK1, S100A12, LMO1, B3GNT7, CRYZ, TMEM74, TTLL8, SZT2, PPL, MYBBP1A, RRBP1, TMEM240, SOX9, ZDBF2, JUN, CRTAC1, RNF208, GRHL3, MT-CO1, SART1, CDH22, GBP1, ECT2L, DYRK4, FGFR1OP2, COL2A1, HIGD1A, CSDC2, ERI2, MCRIP1, CRIP2, FOXO6, AADAC, KLRK1, ADORA3, ZFYVE16, GDF7, ADAMTS13, TBX10, RTCA, INO80E, CD48, ARC, SPTBN2, ADTRP, STAT2, ACOD1, CLEC2L, FASN, SPSB1, HSPE1, NT5M, MED25, CDC42BPG, MUC15, ITK, KIF26A, MSTN, SYNPO, DENND2B, CD53, INHBB, DTX3L, AKR1B1, COL6A1, MFAP4, MYCN, TBC1D25, KBTBD3, YPEL4, ICOS, GPR171, VGF, CFTR, INTS1, GRHL1, NRGN, ZBTB46, GRIK5, FLRT1, RAI1, FCN2, HHIPL2, MYH7B, RPL26, SLC17A7, TMEM200C, ABRAXAS1, SPATA22, OSBPL5, SCN4A, MARCKSL1, MORC3, HIKESHI, SHCBP1L, LAMA5, RGS12, TMEM156, ELFN2, ACSM4, KCTD17, OPRL1, C11orf91, RAPGEFL1, THEMIS, HERC6, LRRC20, SPTBN4, MT-ND6, SPECC1, EPHA3, CACNA1G, GPR179, SAMD9, EDF1, NCOR2, MAD1L1, LRRC4, PANX2, TM4SF18, CAMK2A, SELL, CROCC, CCDC154, ALPK3, SIX5, CD180, HDAC7, SMIM26, LRRC27, RSAD2, ADAMTSL5, IPCEF1, LYSMD2, PHRF1, GIMAP8, AGMO, GMFG, MYO15B, FGG, EPN3, TSPAN6, NLGN1, FAAP20, LRRC4B, CDH18, TM4SF4, LY96, ARG2, HIC1, ABI3BP, COL4A2, ZNF385D, CROCC2, CD19, PROB1, LAMA3, CLDND2, ESPN, CASZ1, FOSB, LAMB3, LZTS1, ATP6AP2, KIFC2, WNT7B, SBSN, KLRD1, KY, ARK2C, GRIN2D, GLIS1, TRIM46, IFIT1, IFI44, UBAP1L, RABL6, INHBA, SLC30A6, CD79A, HTRA3, ROBO4, ZNF316, APLNR, SLC38A2, KCNC4, KIF18B, INCENP, METTL23, CTLA4, TRIQK, MYH11, ANKRD13B, CREB3L1, MPL, PRSS27, GLI2, ABLIM2, DPF1, MTSS2, MICALL1, LPCAT2, KRT23, KRT80, RBM11, S100A6, SBK2, CASKIN2, PCDH1, ATF5, ARHGAP23, SP2, CD69, GAS2, ANKRD11, ERAP2, IMMP1L, NFIC, CDKN1C, SLFNL1, CBX6, ZNF575, IRX3, SMPDL3A, CYP4B1, DNAI4, CEP170B, CNTN2, VNN1, TFEC, CYBB, C5, ISG20, HAS1, PHF21B, ABHD1, DNTT, BCL9L, SFRP5, CXCL10, NYAP1, IFI44L, SH2D1A, SPPL2C, UMODL1, HR, ZNF189, TMEM252, SPTBN5, SCML2, TNIP3, TNRC18, FANCL, IKZF3, CDH12, SOX11, RTN4RL2, RNF39, ZNF286A, CDC42EP5, RAD9B, CCDC88C, P2RY13, PHYHIP, CEACAM19, ADGRB1, RGS1, IQANK1, CBFA2T3, NPY2R, RNF44, DHRS9, SLC35A1, CCN1, ARHGAP33, CRLF1, SRCIN1, FAM117A, SEC16A, KCNN4, CXCL11, CIC, ELFN1, PHLDA2, ABRACL, FOXP4, HSD17B4, CLEC2B, SAMD14, BAHCC1, GPR34, KLRG1, TMEM52, SEMA3A, RAD54B, GAPT, ZC3H18, EVPL, MTX2, PARP14, CEP131, MLIP, PRX, FXYD3, PIEZO1, CAMK4, ADAMTS8, CD274, AMER2, IL17B, SLC16A11, MELTF, COL9A3, COL6A2, HHATL, PTP4A3, CD244, CCDC9, UBD, WFS1, LMOD1, TMEM69, FAM237B, PARL, JCHAIN, ADAM32, RTL5, ATP8A2, TMEM132B, KLHL24, CCNT2, HCFC1, ASB4, SCRIB, PARP9, TNS4, IL5, KLHDC1, SRL, TMEM267, ANO3, VAMP2, FBXO30, SLC26A7, HENMT1, DDX60, NCKAP5L, MUC2, GNPDA2, TBX1, CD28, IGSF9B, CFAP276, KCNK13, SLN, ASB14, HIPK4, NMI, EIF2AK2, LENG8, HRC, CHST8, IDO1, IRX5, MNT, MST1R, FOXC1, LRFN1, TSPAN2, SERPINB5, PADI2, TENM1, FZD4, CMPK2, IL33, CDH4, ZC3H4, PTPRQ, MOB4, MTCL2, CACNA1F, MYH14, CARD14, GJA9, GATA1, ENTREP3, SSC5D, CALCOCO1, SAMSN1, DOC2B, NCCRP1

Column: TEMI_A_2366406_SM4725.xls-Sheet_9-Unnamed_8
Genes (324): PER1, CLEC7A, NRG1, KLRK1, NGFR, OTUD1, APLNR, PDE9A, GLCCI1, TRIM66, SLC9A1, LY9, CD3D, TMEM196, HS3ST1, ITGA4, PRDM16, UPK1B, CDT1, GRID2, SLC26A1, SZT2, SOX13, LRRN3, TSGA10, BCL3, ANKRD22, ITGA11, MARCO, GATM, FRS3, CDCA3, E2F7, COL6A2, SPECC1, COL27A1, BAHCC1, GPER1, AIFM3, DEFB1, PDK4, CCDC9, TFEC, AUTS2, SAPCD2, KGD4, NMNAT2, CLSTN3, GPR174, JAG2, IDO1, GMFB, PKHD1L1, BGN, NCOR2, CERCAM, COL18A1, SEMA4F, CD8A, TNXB, SOX18, GABRG1, GTF2A1L, SPAG16, NRXN1, SLC34A3, HMCN2, CENPK, FSHB, LRRIQ3, LY75, KYNU, ANO1, CHGA, C7, CD248, MAPK11, RET, KIF2C, KCNAB2, KCTD17, CHI3L2, PHGDH, CD300C, NR4A1, HRH2, CD3E, GCA, B4GALT6, NFIX, UBE2C, FCRL1, MICALL1, LINGO1, GSTM3, DBP, CCDC39, XCR1, CDC20, RAMP3, MAMLD1, HR, EIF1AY, RGS8, LDHB, ALDOB, COL6A5, SHCBP1L, FMO2, CCRL2, DUSP8, TFPI, SLC38A12, SSC5D, SPAG4, B3GAT2, CELSR2, EIF5A2, NOL8, DBF4B, PLXDC1, F5, RSPO2, DCHS1, TRIB3, PLCXD3, ADRA1B, SIT1, TICAM1, MYL9, CCNF, PLIN1, IQGAP3, ANKRD45, ZSWIM9, BICRA, HIC1, P2RY12, LAMC3, COL6A3, SCAF1, PRPH, FABP7, PI16, ARL5B, RRBP1, HSPB7, CDC42BPG, KCP, CDH8, TESPA1, TBX4, S100A8, MN1, GPR4, TNRC18, DENND2A, EXOC3L2, MFAP4, PIMREG, SYT14, TEDC1, CDH24, SIK1, DENND2B, MYBL2, SH2D1A, GZMH, ACVR1C, MYH14, UHRF1, VSNL1, EDDM3B, CDCA5, CXCL9, BSN, RAI1, MS4A2, ABRAXAS1, ATP1A3, NCS1, SYN1, POLE, C6, HSPB6, FIBCD1, EMB, ZPBP, LOXL1, PTPN22, SKAP2, XKR9, NEK2, SACK1D, ZNF865, CSPG4, MFAP2, LTBP3, JOSD2, SLC7A10, TTYH3, COL5A1, LRP1B, PCK1, CX3CR1, SYT2, NAV1, GATA3, TROAP, LCK, ATN1, NOVA2, INTS1, NPNT, BNC1, KDM5D, HSPG2, ZNF385C, ARHGAP15, CREB3L1, ZNF423, SLC7A8, PLEKHG2, ADAMTSL2, CENPA, ANGPTL2, TBX21, LACTB2, ZNF385A, ZBTB45, TRAT1, BMP10, FAM240A, S100A12, TGM3, TK1, TC2N, SPC24, WFS1, COL6A1, ADAMTS17, CASQ1, SLAMF6, SPACA6, SLC28A2, GTF2IRD1, C11orf65, FANCL, TMEM156, TIMELESS, E2F1, SCUBE1, NWD2, PCYOX1L, SDC3, PLSCR3, ARHGAP33, FAM117A, FASLG, FABP4, SLC4A9, RNF112, GSE1, GLIPR1, PCDH1, CD2, SLCO1A2, COL4A2, ADAMTS14, BBC3, C2, AGRN, ZFY, NCKAP5L, HCFC1, TESMIN, ZYX, COL1A1, SREBF1, FGL1, EGR1, CCNC, ITIH5, PLS1, STMN2, SLCO4C1, KIF14, PALM, GLI3, PRR11, FAM169A, ATF5, HTRA3, ZNF367, PTHLH, CMTM5, ESPL1, SLC4A8, NOTCH3, GNAZ, KIF5C, RAB3C, TMEM132A, CD244, GPR85, STEAP4, LPXN, SCG5, MT3, FGB, LGALS3BP, CXCL10, SLC25A34, EFHD1, FASN, MRC2, SNX10, TTC12, MCM2, TNFRSF11B, GZMA, INA, TBC1D10C, ANKRD11

Column: TEMI_A_2366406_SM4724.xls-Sheet_1-Unnamed_8
Genes (1163): TMC1, CXCL2, POLR2K, WNT11, UPP1, IFIH1, ASPG, ZNF883, ADAMTS18, CCT8, AOC1, TDRD10, SHISA2, NYX, MGLL, DGKG, COXFA4L3, MOS, FGD2, PPARG, BCAM, MRC2, NFE2, RGSL1, FASLG, CLSTN2, SLC2A12, HSPE1, FAM110A, ADGRB2, KIRREL3, SLCO2B1, RNF128, RAB26, SLC39A8, DLGAP2, PIK3R6, POU2AF1, CALML4, AMHR2, TRIM69, RGS16, TBATA, TMEM54, ITGAM, FCGR1A, ACTC1, SLC40A1, OSCAR, NDUFAB1, RNASEL, CCNO, HRH2, MAML3, NTF3, FKBP4, AK7, HAS2, GCM1, COL4A5, VASH1, UBA7, GLA, PDK2, PAQR7, CCDC152, LRFN5, NAALADL2, SLC6A3, SIPA1L2, CCL4, C17orf78, DDI1, USP18, ADRA2A, MYOM2, RIGI, CSF1R, IL1RAP, PLVAP, KCNA3, COXFA4, IL17D, SNRPC, TIMP1, KCNJ10, COL6A3, EXD3, RPS15A, NUDC, GPX3, OTOS, ZNF385A, PPL, MRPS23, SEMA6C, ADAMTSL2, TTC23, CRYGS, CTSL, NME9, CCDC13, ATP6AP2, PPARGC1B, NLRP12, ASNS, NAMPT, ISL1, IFRD1, HSPB6, OSGIN1, IFNB1, ADGRL1, TP53I11, PARP11, COL25A1, RWDD1, STRA6, FHAD1, SLC4A3, UNC45B, CCDC194, ATP6V1G3, IFIT2, NMI, DIRAS2, CRABP1, GPX5, GABBR1, PID1, OIT3, TWF1, ABHD3, TMEM128, IGFALS, UBD, TMEM33, STARD8, ELL2, HIF3A, C1QA, PDE12, TSPAN4, SDC3, MRPL34, CHMP5, QPCT, KCNB1, TPD52L1, CDC42BPG, PLEKHG6, NOP10, PLEKHA6, ZMAT3, HMCN2, SLPI, SELL, ITIH5, RIDA, MTX2, FRMPD4, DENND2A, PSME2, SORBS1, HSP90AA1, SLC7A11, INPP5J, CCRL2, CADM3, NOTCH3, PSMA3, CD101, ATP8B4, MIEN1, TIMM10, ADAM12, NTN1, HEXD, ENOX1, LTBP3, SCAMP5, MGAT4C, FCF1, UBB, GPR173, LRRC4, FN3K, USP53, ZNF232, PSENEN, TREM1, MTCL2, GPR84, BIRC3, NEBL, CSMD1, SPATA46, COL8A2, VGLL3, APLNR, PLD5, LRP4, SNX10, MTR, LTBP4, TCF7L2, RAI1, CHD5, DENND2B, IFIT1, DLG3, PSMC2, TRAT1, LSM3, LGMN, ADAP2, MOK, FAHD1, PLXNA4, SLC29A4, SLC16A12, MREG, ZNF414, ADAM22, HSPA4, SHROOM2, SOX7, NPR3, HAX1, DLG2, TNFRSF11A, INSYN2A, MGAT4B, SLC43A1, LAMP2, NFIL3, DNTT, CLEC1B, FFAR4, ADARB2, DNAH6, RNF39, ADAM11, CXCL9, CEMIP, TSEN15, CCL2, SPOCK1, SLC2A4, SGK2, ADGRF4, POLR2H, BLZF1, SKIDA1, NTRK3, CLEC5A, PPID, MSC, NTM, CADM2, RSAD2, PRRG3, TXNDC17, NWD2, INPP1, MOCOS, MPP4, DUOXA2, NPTXR, ZBP1, OLFML2A, LAMA3, CPXM1, LGALS3, GHSR, ADA, EVC, CX3CR1, DYSF, ARPC3, MAD2L1, PRSS54, TNFSF13B, CHIT1, VIPR1, AP1S3, ELN, SDSL, PSMA2, METTL24, SAT1, MSR1, CSMD3, TRIM71, PTGR2, SPIC, ST8SIA2, CNTN1, ADCY4, CBFA2T3, ARL5B, SMIM26, NR4A3, KY, PSAT1, ADAMTS2, CXCL8, SMOC2, C2, PTPRF, NDUFA5, IL36R, KCNC4, TMPRSS15, LAMB2, RGCC, NPC2, CAMKK1, EPOR, FASN, CHADL, KIF12, PAK1IP1, OPCML, EDA, PSMB3, GXYLT2, HSP90AB1, NUPR1, HEYL, PKD1, TNS1, CYP27A1, GRID2, MT1X, IFNG, MIX23, NPM3, NGFR, PTGIR, GLI3, TNFAIP6, CAMK1G, MGAM, PLEKHG5, MFAP1, DDX60, GTF3C1, GPR82, COL14A1, CORO1B, LRATD1, P2RY13, NDUFAF4, PNPT1, DOC2B, IL15, FAM167A, SLIT3, GZMA, CDA, CNTN3, P2RX6, SLC51B, DNAJB13, PPIF, FBXO47, ASTN2, CSF3R, CXCR4, ISG20, OAS1, RTN4RL1, CREB3L3, FANK1, NUDCD1, ENPP6, DYNC2I2, PRMT2IP, KCTD16, ABCC5, C1QB, LRP3, CASP3, PTX3, PGCKA1, EHD2, CHORDC1, MT-ND1, MDGA2, RAB13, PDGFB, NKAPL, SUSD2, PPP1R12B, ADGRG1, WDR31, VIPR2, CABP4, GIMAP2, AIMP2, IGSF10, DCHS1, MORF4L2, IL6, NCKAP5, MDFI, SOD1, BAMBI, AIG1, HRH1, MYOF, ZNF362, HERC5, BLVRA, TDRD1, LPL, BTG3, RAD51AP1, TCEAL9, SERP2, CAPG, GGT5, TMEM35B, RHOD, ALOX15, COX7A2, CLEC4G, ADAMTS17, AQP6, PCSK2, NT5C3A, PTCHD1, CHRM4, TMEM38A, HR, TRPM6, KIAA1143, CELSR2, MTCL1, CABP5, PPIB, GPD1L, TSPAN9, DCSTAMP, LAMC3, NPY2R, PNCK, SAMSN1, PAMR1, F2RL3, AVPR2, CCNB1, DNM1, TSKS, ZNF594, GRIP2, LFNG, FAM167B, LRRC17, SIRPB2, TREML1, CSRP1, CSTB, PGBD5, C14orf132, JCHAIN, RXFP2, DEFB1, FAM111A, MYO18B, RMI1, REEP1, KANK1, PPP2R3A, TRPM3, DAGLA, MDGA1, CORO7, PEG3, MRPL51, CYCS, TSPAN11, FST, SH3PXD2A, SLC25A28, B3GNT2, SCN7A, CENPK, ETNPPL, TTLL11, PEX5L, STEAP4, FLRT1, RGS6, MMP14, MAF, PSMB2, NCS1, ART4, GNLY, CIMIP2B, GGH, TENM4, HMCN1, RPL23A, OAS2, ENTREP1, DUOX2, UBE2L6, SAMD5, DDX52, CUL7, COL6A5, TNS3, SPDL1, NCAM2, DNAJB4, KIAA1549L, MX2, CUX2, PUM3, SYT6, LURAP1, PSMB9, CTLA4, SCUBE1, F11, ASXL3, PALMD, DCC, SYT2, HTRA3, GABRB2, CYP51A1, C21orf91, UST, BNIP1, PCYOX1, CTSV, CCDC33, EVI2A, DUSP29, BMP7, CFAP74, GZMH, XBP1, WSCD2, GFRA2, RPL26L1, CNR1, CXADR, LBX1, F13A1, AUTS2, COX6A1, FNDC1, TNFRSF21, NKAIN2, KLHL13, SETD9, RASGRF2, SERPINB10, BLVRB, FNDC5, COL4A4, ACKR2, AK5, CCNJL, SMIM5, SEC11C, LTB4R2, SAMD9, MS4A7, TMEM163, GDF15, RAB44, KIAA1549, RTN4RL2, CHRNA1, ADAM23, UVSSA, BATF2, SERPINB7, KCNE4, COL1A2, SLC24A3, TMEM156, FBXO39, CCND1, ADAMTS5, DTX4, APOA2, ACTG2, AEN, TEX30, IFT140, TMEFF2, HSPH1, ZFHX2, TNXB, MYBPHL, TMEM144, UCHL3, FUNDC1, FJX1, LAP3, NEURL1, CFAP263, PLEKHA4, GHITM, ZNF648, CEBPA, CNIH3, RPS27L, DBP, PSMB7, ZPBP2, UCP2, ITIH3, GUCY2C, MGAT3, SDK1, VWF, HSP90B1, TUSC3, RHPN2, ADRA1B, MANF, ADRB3, HSPA4L, NDUFC2, LSAMP, UQCC2, LIPG, GABRA3, SEMA5A, SMTN, EHF, MT-ATP8, EFNB2, TLN2, SH3YL1, PLXNA2, PPA1, SERPINE2, NTN4, RGS4, MMP12, TBCA, CCL19, EIF4E, PRORP, CACNA1H, PRDX1, DRC9, SOD2, PLAU, SPTBN2, NRAP, OXCT1, AFAP1L1, EPSTI1, BCL2A1, CEP15, DISC1, ETV7, ACADM, SLC45A3, RRAGD, NME4, GATA5, GPR176, PLIN5, IFI44L, KAZALD1, C1QTNF3, ZNF704, SLITRK2, PLAGL2, SERPIND1, TNR, A1CF, IRS2, SLC16A10, GPR171, SRC, COL1A1, IGDCC4, MX1, CTNNA3, DDA1, MCTP2, CD274, LNX2, BEX1, MMP20, KCNJ2, SACK1G, CCR5, KLRB1, NR1H3, GCNT3, MARCHF3, ADGRA2, IDO1, FBN2, CEACAM19, GAB3, LAPTM4A, USP15, SERPINE1, CD2, COX5B, TRPM4, CEP152, GPC3, S1PR2, ACTN1, RAI2, FBLN5, BCL2L14, CYSLTR1, GPR156, PPM1L, TIE1, GSTM3, NKD1, LMNTD1, GRM7, IL27, TESK2, MEGF6, ACTN2, CSRNP3, GPC6, MMP28, COL12A1, MMP1, ACP3, SPINT1, HFE, APEX1, RELN, OR6N2, PLIN4, NKX3-2, MRGPRF, APOH, THSD4, P2RY14, AFMID, PTPRD, MMP2, AR, CLIC2, CLEC7A, CP, ESRRB, IFIT5, XKR9, ARMCX6, HDHD3, PARP14, PXT1, DDX25, TFEC, LYPD1, EMID1, ATG2A, ANPEP, VPREB1, SHISA3, ETV5, CELF3, RHBG, BBOX1, IRF7, CHMP7, CDC42EP2, IFI44, KCNJ8, PARP9, MRAP2, TOM1L2, PLA2G2D, POLR3H, DPY30, SCG3, APCDD1L, FHDC1, DNAJA1, TXLNB, GRIK3, ADRB1, PSMA5, PLSCR1, ZNF536, LPCAT1, UQCR10, HTR1B, PADI4, ETFRF1, PLXNB2, LYSET, GFRA1, PRF1, DHX58, COL6A1, IL13RA2, EIF1AY, CELSR1, C8orf58, GRIA3, TBC1D32, HSPA5, PTGER1, THBS1, CLDN10, IFI6, PRELP, C1QC, SERPINE3, LIPH, SLFNL1, RARRES1, PCSK1N, PRRT1, TMEM243, WDR86, JAG2, CCT3, LRRC74B, CPZ, NYAP2, CXCL14, RTCA, ADSS1, RYR2, TSPAN6, KCNT1, PCDHAC2, ZBTB47, NKPD1, FBLN1, DNAJA4, SNED1, XRCC2, MS4A8, PTK6, B4GALNT1, CRACDL, TULP2, ANKRD66, SREBF1, CPNE8, C9orf152, ENC1, ODC1, TMEM273, ISG15, UBE2V2, FRMPD1, SYDE2, IL17RD, MAN2A2, CRB2, CACYBP, ZFY, FGF1, TOR3A, SASH1, MAMDC2, FKBP7, CMKLR2, FZD8, HUNK, GMNN, TRIM40, TNFRSF19, SPP1, SOX8, PTGES3, TEF, IL21, HSD11B2, SMOC1, ULK2, CNIH4, B3GNT8, MST1R, OAF, GOLPH3L, RXRA, THYN1, HEBP1, CD69, HMOX1, DDAH2, IL10RA, GSG1L, MYH8, MAFF, SLC16A9, CHCHD5, FGF2, DDX3X, WIPF3, SCART1, TNFRSF17, LTF, LYAR, CHRM3, FRAS1, SNAI2, STEAP1, SHC3, HORMAD1, PSMD4, PTGES, CLEC4F, ARNT2, HOMER2, DNAJB11, VSTM4, DRAM1, CACNA1C, TMEM125, SYF2, ORMDL1, PLEKHH1, SOCS1, CDH24, CCBE1, DAW1, DTX3L, CYP1B1, MFSD1, NHSL3, PSMD10, ADAMTS7, GLI1, EIF2AK2, CYP2F1, MAN2B1, TSPAN18, AMBN, TXNL4A, CCN3, GPX8, PPP2R2C, SLC48A1, HK3, RFTN2, COL6A6, PSMA1, MOG, DUSP5, TBC1D30, NQO2, ACOD1, PDPN, CROCC2, XIRP2, COL21A1, SNRNP25, NQO1, CCNB1IP1, SNRPG, COL5A1, LY96, VMP1, FAAH, NXPH3, TF, H2BC5, VWA5A, HSPD1, JPH4, PCP4, SOAT1, MNDA, COL4A3, C14orf180, PGM5, SLC7A8, PI15, GAPT, COL4A6, HNF4G, SMCHD1, CHI3L1, MORC3, PSMD14, TBC1D8, IFT20, DRC1, MAGOH, NEFH, MGARP, KCNIP1, HSPG2, NXPE3, CCDC170, ENPEP, SRXN1, DPEP1, POLE3, SLAMF7, NETO2, PTX4, MYRIP, DZANK1, STIP1, SFRP4, GPNMB, ITGB5, NRG1, SBSPON, PDZD4, ITPRID1, TCN1, ANKDD1A, PTGS1, RGMA, WNT9B, ACKR4, CACNA1E, TSPAN7, CRYBB1, CCL8, GPR153, RND1, IL10RB, NACC2, GDAP1, OASL, MAPK11, CALR, CRYAB, LRRC36, COL3A1, CXCL10, CD248, TNRC18, BCORL1, STARD6, ATP7B, STAB1, COL4A2, SMCO3, C1RL, CLGN, ADAMTS14, KCP, NPM1, RXFP1, MYO1H, GADD45B, IGFBP5, MDK, SOX18, RGS1, TMEM151B, THEMIS2, EDN1, CHI3L2, SKA1, CMKLR1, TNFSF18, NHSL2, TARS1, CASKIN1, MMP15, ZNF852, CYS1, MAP7, CHST9, ADCY7, IL22RA2, ARFGEF3, RHEBL1, TRIB3, TAF12, CDKN1A, IL1R2, POU2F3, SGSM1, JUNB, KDM5D, ACSL5, COL6A2, IL12B, HERC6, RBX1, PLA2G7, AOAH, TGFB3, RPL26, H2AC20, TGM1, KIF5C, NEURL3, POU6F2, PLCB2, SACK1H, CFAP46, ZNFX1, PHLDA2, DENND2C, TGFBI, GABRA1, ABCG1, PCDH9, FURIN, MT-ND3, HARBI1, FABP3, ARVCF, CXCL11, CMTM2, ULBP1, UNC5C, GRK3, MARCKSL1, LRRN1, ITGA9, NAA20, EBF3, KBTBD11, EBF4, C4BPB, CRTAM, PRRG1, NEURL1B, SC5D, ARRDC4, ABCA3, PLD1, NPNT, ART3, HSPA13, TLL2, SMPDL3A, THRSP, CDH2, SNRPF, RETN, HOOK2, EMP1, NOPCHAP1, TSR1, SRGAP1, LAX1, PWWP2B, EFNA2, TAP1, MARCO, FRS3, ADAMTSL1, ATP6V1B1, CMPK2, MADD
